Paper: PMC6288177
Gene lists read by software from the paper's tables and supplementary files (Rummagene). Names were converted to human gene symbols, whatever the organism studied; row order is not kept.

Column: fgene-09-00595.nxml--Host_factor
Caption: with flaviviral vRNA and to modulate genome replication. Some examples are listed in Table **1**  Host RNA-binding proteins involved in flavivirus life cycleCSDE1DDX3DDX5DDX6eEF1αERI3FBP1hnRNP A2/B1hnRNP C1/C2hnRNP D/AUF-1hnRNP G/RBMXLaLSm1Musashi-1NF90p100PABPPTBQKIRPLP1/2TIA1/TIARYBX1ZAP
Genes (13): ERI3 CSDE1 DDX6 DDX3X FBP1 DDX5 QKI PTBP1 YBX1 PABPC1 ILF3 SSB ZC3HAV1
